Paper: PMC11688037
Source: Rummagene, which extracts columns of genes from supplementary tables. Genes are given as human symbols even where the study used another organism, and not in the table's order.

Column: medi-103-e40287.nxml-Table_1-Gene_name
Genes (9): EGFR, HIF1A, AKT1, HSP90AA1, MYC, CTNNB1, STAT3, TP53, TNF
